Source: Rummagene, which extracts columns of genes from supplementary tables. Genes are given as human symbols even where the study used another organism, and not in the table's order.

Genes (1822): AAK1, AARS1, AATF, ABCA1, ABCA4, ABCA8, ABCB4, ABCC9, ABCG1, ABCG2, ABHD10, ABI1, ABI3BP, ABL1, ABL2, ACAT2, ACBD3, ACBD7, ACOT13, ACOT7, ACP1, ACTG1, ACTL6A, ACTN1, ACVR1, ADAM17, ADAM19, ADAMTS12, ADAP2, ADCY7, ADCY8, ADCY9, ADD2, ADGRE5, ADM2, ADNP, ADO, ADORA2B, ADRA1B, AEN, AFAP1L1, AGAP1, AGFG1, AGTPBP1, AHR, AIDA, AIRIM, AJUBA, AKAP12, AKAP6, AKIRIN2, AKR1B10, ALDH1A1, ALDH1L2, ALDH2, ALPK1, ALYREF, AMIGO2, AMMECR1L, AMOTL2, ANGPTL4, ANK2, ANKFN1, ANKIB1, ANKRD1, ANKRD11, ANKRD28, ANKRD29, ANKRD52, ANP32B, ANP32E, ANTXR2, ANXA1, AP1AR, AP2B1, APCDD1L, APOL3, APOL6, AR, ARF1, ARF4, ARFGEF3, ARHGAP12, ARHGAP21, ARHGAP26, ARHGAP35, ARHGEF18, ARHGEF2, ARHGEF28, ARL13B, ARL4A, ARL4C, ARL6IP1, ARMC9, ARMCX1, ARMCX6, ARNT2, ARPC5L, ARRDC2, ARSJ, ASAP1, ASAP2, ASB1, ASB13, ASF1A, ASNS, ASPHD1, ASPHD2, ASPM, ASPNAT, ASXL1, ASXL2, ATF1, ATF3, ATF4, ATF7IP, ATG101, ATG12, ATG3, ATG5, ATIC, ATL2, ATOSB, ATP11C, ATP13A2, ATP13A3, ATP8B1, ATP8B2, ATXN1, ATXN1L, ATXN2, ATXN2L, ATXN3, ATXN7L3, AURKA, AVL9, AXL, AZIN1, B3GALNT2, B4GALT7, BACH1, BAG2, BAIAP2, BAIAP2L1, BAMBI, BASP1, BATF3, BBC3, BCAR3, BCAT1, BCL2L1, BCL2L13, BCL7B, BDNF, BET1L, BEX5, BFSP1, BIRC3, BIRC5, BLTP3A, BMAL1, BMAL2, BMI1, BMP4, BNC1, BNIP1, BOD1, BPNT1, BRAP, BRD2, BRINP3, BROX, BRPF3, BRSK1, BTBD3, BTF3L4, BUB3, BUD31, C17orf58, C1orf21, C2CD2, C2CD2L, C5AR1, C6orf120, C6orf62, C8orf34, CA5B, CAB39, CABYR, CACNG4, CACNG8, CALCOCO2, CALCRL, CALM2, CALU, CAMK1D, CAMK2D, CAMK2N1, CAMLG, CAMSAP1, CAMSAP2, CAP2, CAPG, CAPN15, CARS1, CBLB, CBX5, CCDC112, CCDC137, CCDC149, CCDC174, CCDC50, CCDC71L, CCDC85C, CCDC9, CCL26, CCN1, CCN2, CCN3, CCNA2, CCNB1, CCNB1IP1, CCNB2, CCND1, CCND3, CCNG1, CCNK, CCNYL1, CD33, CD44, CD55, CD9, CDC123, CDC14A, CDC20, CDC25B, CDC25C, CDC34, CDC42EP1, CDC42EP3, CDC42EP4, CDC42SE2, CDCA8, CDCP1, CDH1, CDIP1, CDK15, CDK17, CDK19, CDKN1B, CDKN3, CDR2, CDV3, CDYL, CEBPB, CEBPD, CEBPG, CELF1, CELSR1, CENPA, CENPE, CENPF, CENPL, CENPN, CENPO, CENPW, CEP120, CEP170, CEP20, CEP55, CEP70, CES1, CFAP251, CFAP263, CFLAR, CHAC1, CHAC2, CHEK2, CHIC2, CHMP1B, CHMP5, CHRDL1, CHST11, CHST3, CIP2A, CIT, CITED2, CKAP5, CKS2, CLDN1, CLDN12, CLDN3, CLDND2, CLIC1, CLIC2, CLIC4, CLINT1, CLIP1, CLTCL1, CLU, CMC2, CMKLR2, CMTM3, CNBD1, CNBD2, CNBP, CNEP1R1, CNIH4, CNN2, CNNM4, CNOT2, CNOT7, CNOT8, CNR1, CNST, CNTROB, COA6, COL15A1, COL4A4, COL6A3, COL8A1, COLEC12, COPS3, CORO2B, COX19, COX7A2L, CPA3, CPEB4, CPED1, CPLANE2, CPNE8, CRCP, CREB3, CREB5, CRIM1, CRKL, CSF2RA, CSGALNACT1, CSGALNACT2, CSNK1G3, CSNK2A1, CSNK2A2, CSRNP2, CSTA, CTAG2, CTBP2, CTH, CTNNA1, CTNNAL1, CTNNBL1, CTXN1, CUL3, CUTC, CXADR, CXCL2, CXCL3, CYP2R1, CYRIB, CYSTM1, CYTH3, DAAM2, DAB2, DAGLB, DAP, DAP3, DAPK1, DBF4, DCAF13, DCAF7, DCLK2, DCP2, DCPH1, DCTN5, DCUN1D3, DCUN1D5, DDA1, DDAH1, DDAH2, DDIT3, DDIT4, DDR2, DDX21, DDX31, DDX51, DDX59, DEK, DENND10, DEPDC1, DEPTOR, DERL1, DGKA, DHDDS, DHRS2, DHRS3, DHTKD1, DHX33, DIAPH1, DIAPH3, DIP2B, DKC1, DLC1, DLG1, DLG4, DLGAP5, DLK2, DMBT1, DMD, DMGDH, DNAH5, DNAH6, DNAJB12, DNAJB14, DNAJB2, DNAJB6, DNAJC1, DNAJC12, DNAJC2, DNM1, DNMBP, DNMT3B, DOCK10, DOCK3, DOHH, DOK1, DPH3, DPM2, DPP9, DPY19L4, DPY30, DR1, DRC1, DTX3L, DUS4L, DUSP10, DUSP4, DUSP5, DUSP6, DYDC2, DYNC1H1, DYRK1A, DYRK3, E2F6, E2F7, EAF1, EBNA1BP2, ECE1, ECI2, ECT2, EEF1A2, EEIG2, EFEMP1, EGF, EGFR, EGR2, EHD1, EHD4, EHF, EIF1, EIF2S2, EIF3E, EIF3H, EIF4EBP1, ELAC1, ELFN2, ELK3, ELK4, ELOA, ELOVL5, ELP2, EMG1, EML6, EMP1, ENC1, ENTPD6, ENTR1, EPB41L2, EPB41L5, EPG5, EPGN, EPHA2, EPHB2, EPN2, EPOR, EPRS1, ERCC2, ERFE, ERN1, ERRFI1, ESYT1, ETF1, ETS1, ETV1, ETV4, ETV5, EXOC2, EXOSC2, EXPH5, EXT1, EZR, F2R, F2RL2, FABP6, FAHD1, FAM107B, FAM133A, FAM13B, FAM167A, FAM177A1, FAM20C, FAM222B, FAM234B, FAM241A, FAM24B, FAM53C, FAM91A1, FANCD2, FAR2, FARSB, FAT4, FBRS, FBRSL1, FBXO16, FBXO34, FBXO41, FBXO42, FBXO43, FBXO45, FBXO48, FCAR, FCMR, FEM1C, FEZ1, FEZ2, FGD4, FGF1, FGF13, FGF2, FGFR1, FHL2, FJX1, FLNB, FLOT1, FLOT2, FLRT1, FMN2, FMNL2, FNBP1, FOSB, FOSL1, FOXC2, FOXD1, FOXF1, FOXF2, FOXL1, FOXM1, FOXN2, FOXQ1, FRMD3, FRMD5, FSBP, FSD1, FSIP2, FTSJ1, FUBP3, FXR1, FYN, FZD2, GAB2, GADD45A, GADD45B, GALNT1, GALNT15, GALNT2, GAP43, GAR1, GARS1, GAS2L3, GATA2, GATA3, GATA6, GBX2, GCAT, GCC1, GDA, GDF11, GDF15, GDF6, GDI2, GEM, GFOD1, GFPT1, GFPT2, GGCX, GID4, GJB3, GJC1, GLIS2, GLP2R, GLRX, GNA13, GNAO1, GNPDA1, GOLGA3, GOLGA5, GOLT1B, GOSR2, GOT1, GPANK1, GPATCH11, GPATCH8, GPBP1L1, GPC4, GPN1, GPR107, GPRC5A, GPRC5B, GPSM1, GPSM2, GPT2, GRAMD1B, GRB10, GRPEL2, GRTP1, GSAP, GSDMC, GSK3B, GSS, GTF2E1, GTF2F2, GTF2H1, GTF2IRD1, GTPBP10, GTPBP2, GTPBP4, GYG2, H1-0, H1-10, H1-2, H2AC11, H2AC13, H2AC25, H2AC6, H2AZ1, H2BC11, H2BC12, H2BC15, H2BC21, H2BC4, H2BC5, H2BC6, H2BC8, H3C10, H3C8, H4C14, H4C8, HACE1, HACL1, HAPSTR1, HBEGF, HDAC2, HDAC9, HDGF, HEG1, HEPH, HERPUD1, HES7, HIP1R, HJURP, HK2, HKDC1, HLF, HMGA1, HMGA2, HMGB2, HMGB3, HMGN1, HMGN4, HMGN5, HMMR, HNF4G, HOPX, HOXB9, HOXC11, HPCAL1, HPS5, HS1BP3, HS6ST3, HSF2BP, HSPA13, HSPA4, HSPA5, HSPA9, HTATIP2, HYCC1, HYLS1, IARS1, IBTK, IDH1, IER3, IER5, IFI16, IFNGR1, IFRD1, IFT20, IFT27, IGF2BP1, IGF2BP2, IGF2BP3, IGF2R, IGFBP1, IGFBP2, IGFN1, IL13RA2, IL15RA, IL18, IL1RAP, IL20RB, IL33R, IL6, IL7R, ILRUN, ING5, INHBA, INHBE, INKA2, INMT, INO80D, INPP4B, INSC, IP6K3, IQGAP3, IRAK2, IRF1, IRF2BP2, IRS1, IRS2, ITCH, ITGA4, ITGA6, ITGB1BP1, ITGB3, ITPR1, ITPRIP, ITPRIPL2, ITSN2, JADE1, JAG1, JAK3, JDP2, JMJD1C, JMJD6, JMY, JPH1, JPT1, JUN, JUP, KANSL1L, KCMF1, KCNG1, KCNJ11, KCNJ2, KCNK2, KCNK6, KCNQ3, KCTD15, KCTD2, KCTD20, KCTD5, KCTD9, KDM6B, KIAA0319, KIF14, KIF18A, KIF20A, KIF20B, KIF21A, KIF21B, KIF26B, KIF2C, KIF3C, KIF4A, KIF5B, KIFC3, KIRREL3, KIT, KLF15, KLF2, KLF3, KLF4, KLF5, KLF6, KLF7, KLF9, KLHDC3, KLHDC7B, KLHL5, KMT2D, KMT5A, KNSTRN, KPNA4, KPNB1, KRCC1, KRT15, KRT34, KRT80, KRTAP2-3, KSR1, KYNU, LARP1B, LARP4B, LATS1, LAYN, LCLAT1, LCP1, LDAF1, LEMD2, LGALS3BP, LHFPL2, LIFR, LILRB4, LIMA1, LIMK1, LIN54, LIPH, LITAF, LMO4, LMO7, LOC102724428, LOC102724560, LOC728392, LONP1, LONRF3, LOX, LPAR1, LPAR3, LRATD2, LRIF1, LRIG1, LRP2, LRRC1, LRRC37B, LSG1, LSM10, LSM4, LSM8, LTF, LTO1, LURAP1L, LYAR, LYPD3, LYRM1, LYST, MAD2L1, MAF1, MAFF, MAFK, MAGEB6, MAGEC2, MAGEH1, MAGOHB, MAK16, MAML3, MAP1LC3B, MAP2, MAP2K2, MAP2K3, MAP3K10, MAP3K5, MAP3K7CL, MAP4K3, MAP7D1, MAPK10, MAPKAPK2, MAPRE1, MAPRE3, MARCHF1, MARCHF4, MARCHF8, MARCKS, MARK3, MARS1, MASP1, MAT2A, MAX, MB21D2, MBD6, MCL1, MCTP1, MCUR1, MDC1, MDM4, ME2, MEAK7, MECP2, MED10, MED20, MED29, MED30, MED8, MERTK, MET, METTL16, METTL27, METTL2A, MEX3C, MFF, MGAM, MGAT1, MGLL, MGME1, MIA2, MICALL1, MID1IP1, MIDEAS, MIEF1, MKNK2, MKX, MMP19, MNT, MOCOS, MORC2, MOSMO, MOSPD1, MPLKIP, MPST, MRPL33, MRPS10, MRPS18B, MRPS35, MRTO4, MSANTD7, MSC, MT1E, MT2A, MTCL2, MTF1, MTFR2, MTHFD1L, MTHFD2, MTMR14, MTMR2, MTRFR, MTSS2, MTUS1, MXD1, MYADM, MYBL1, MYC, MYH14, MYO10, MYO1C, MYO5B, MYO6, MYO7B, NABP1, NACC1, NANS, NAP1L1, NAT9, NAV2, NAV3, NBPF1, NBPF3, NBPF9, NCAM1, NCBP2, NCEH1, NCF2, NCKAP5, NCKAP5L, NCOA3, NCOR1, NCR3LG1, NDC80, NDE1, NDEL1, NECAB2, NECAP2, NECTIN2, NECTIN3, NEDD4, NEDD4L, NEDD9, NEIL3, NEK10, NEK2, NEK6, NEK7, NELFE, NEMP1, NET1, NEURL1, NEURL1B, NF1, NF2, NFATC3, NFE2L1, NFE2L2, NFE2L3, NFIL3, NFKB2, NFKBIB, NFX1, NGEF, NGF, NHS, NHSL1, NIBAN1, NIBAN2, NIP7, NIPA2, NIPAL3, NKD2, NLRC5, NLRP1, NLRP10, NLRP2, NMD3, NMT2, NOCT, NOL8, NOP53, NOTCH2, NOTCH3, NPAS2, NPC1, NPY2R, NR1D1, NRG1, NRIP1, NRP1, NRSN2, NRXN1, NSMCE2, NSUN3, NSUN5, NT5C2, NT5C3A, NT5DC3, NT5E, NTAQ1, NTN4, NUAK1, NUCB2, NUDCD1, NUDCD2, NUDT1, NUDT4, NUDT7, NUF2, NUP43, NUP50, NUPR1, NXN, OARD1, ODC1, ODF2, OGA, OGFOD1, OGFRL1, OLR1, OPTN, OR2W3, OR51B4, OR51B5, ORMDL3, OSBP, OSBPL10, OSGIN1, OSGIN2, OTUD1, OTUD7B, OXNAD1, OXR1, OXSR1, P2RX7, P3H2, PABPC1, PACC1, PACSIN2, PADI1, PAFAH2, PAG1, PAK1IP1, PAK2, PALD1, PALM2AKAP2, PALMD, PANK3, PAPPA2, PAPSS2, PARD3, PARD3B, PARD6B, PARPBP, PAWR, PBK, PCBD1, PCBP3, PCDH15, PCID2, PCK2, PCLO, PCMT1, PCNP, PCNX4, PDE1A, PDE1C, PDE2A, PDE4B, PDE4D, PDIK1L, PDP1, PDP2, PDRG1, PDZD2, PEA15, PEAR1, PELI1, PEX39, PEX5L, PFDN2, PFKP, PGM3, PGPEP1, PGR, PHACTR4, PHC2, PHF19, PHF20L1, PHLDA1, PHLDB2, PICK1, PIK3CA, PIKFYVE, PIM1, PIMREG, PINK1, PIP4K2A, PIP4P2, PISD, PITX1, PKP4, PLAAT3, PLAC8, PLAT, PLAU, PLCB4, PLCXD2, PLD6, PLEKHA2, PLEKHA6, PLEKHB2, PLEKHM1, PLK1, PLK2, PLRG1, PLVAP, PMAIP1, PMM2, PMPCA, PMS2, PNO1, PNRC1, PNRC2, POC1A, PODXL2, POLDIP3, POLE3, POLR1A, POLR1B, POLR1F, POLR1G, POLR2D, POLR3D, POLR3E, PPARD, PPAT, PPFIBP1, PPIF, PPM1B, PPM1G, PPM1H, PPM1M, PPP1R10, PPP1R12C, PPP1R15A, PPP1R15B, PPP1R18, PPP1R35, PPP1R7, PPP2R2A, PPP2R5A, PPP2R5B, PPP3R1, PPP4R3A, PPP6R1, PPY, PRDM1, PRDM8, PRELID3A, PREX1, PRKAA2, PRKAB1, PRKAG1, PRKCA, PRKCE, PRKG2, PRKX, PRNP, PROSER1, PROSER2, PROSER3, PRPSAP2, PRR11, PRR13, PRR5L, PRSS12, PSAT1, PSD3, PSME2, PSPH, PSRC1, PSTPIP2, PTBP3, PTCHD1, PTER, PTGER3, PTK6, PTP4A2, PTPDC1, PTPN1, PTPN12, PTPN13, PTPRF, PTPRH, PTPRQ, PTRH2, PTTG1, PTTG1IP, PTX3, PUM2, PUM3, PVR, PXDC1, PXDN, PYCR1, PYGB, PYROXD1, QKI, QSOX1, QSOX2, R3HDM1, R3HDM2, RAB10, RAB11FIP1, RAB11FIP2, RAB18, RAB23, RAB29, RAB32, RAB33A, RAB3B, RAB3D, RAB3GAP2, RACGAP1, RAD21, RAD23A, RAD23B, RAI14, RALGAPA2, RALGPS2, RANGAP1, RAP1B, RAP1GAP2, RAP2C, RAPGEF1, RASSF1, RB1CC1, RBCK1, RBM24, RBM28, RBMS2, RC3H2, RCAN1, RCAN2, RCC1, RCC2, RCN1, REEP4, RELB, RERE, RETREG2, RFFL, RFTN1, RGMB, RGS20, RGS3, RGS7, RHEBL1, RIDA, RIMS3, RIN3, RIOX2, RIPK2, RLIG1, RMC1, RMI2, RND3, RNF144B, RNF157, RNF169, RNF19A, RNF19B, RNF24, RNF41, RNF44, RNF7, RNMT, ROCK2, RORA, RORB, RPE, RPF2, RPIA, RPL22L1, RPL30, RPP30, RPS6KA2, RRAGC, RRAS2, RRBP1, RRN3, RRP12, RSL1D1, RSL24D1, RSU1, RTL8A, RTN4, RUNDC3B, RUNX1, RXFP1, RYBP, RYR2, S1PR1, S1PR3, SAA1, SACK1G, SAMD12, SAMD4A, SAP30BP, SAPCD2, SARS1, SBDS, SCAF8, SCLT1, SCN9A, SCRN1, SDAD1, SDC1, SDCBP, SDE2, SEC14L1, SEC31A, SEC63, SECISBP2, SEMA3A, SEMA3B, SEMA3D, SEMA3E, SEMA7A, SENP2, SENP5, SEPHS1, SEPHS2, SEPTIN11, SEPTIN6, SERINC1, SERPINB1, SERPINB2, SERPINB6, SERPINE2, SERTAD2, SERTAD4, SESN2, SETD3, SFT2D2, SFT2D3, SGK1, SGO1, SGO2, SGPL1, SGPP1, SGTA, SGTB, SH2B3, SH2D4A, SH2D5, SH3BGRL2, SH3BP4, SH3KBP1, SH3PXD2B, SH3RF1, SH3RF2, SHB, SHMT2, SIAH1, SIAH2, SINHCAF, SKA1, SLAMF7, SLC12A7, SLC12A8, SLC14A1, SLC16A14, SLC1A4, SLC1A5, SLC20A1, SLC22A15, SLC25A32, SLC25A33, SLC26A2, SLC2A12, SLC2A3, SLC30A1, SLC31A1, SLC35F3, SLC35F6, SLC38A1, SLC38A2, SLC39A14, SLC3A2, SLC41A1, SLC46A1, SLC6A15, SLC6A9, SLC7A1, SLC7A5, SLC7A6OS, SLC9A7, SLCO2B1, SLFN11, SLFN5, SLIT2, SLMAP, SMAD3, SMAD7, SMAGP, SMARCAL1, SMC4, SMC6, SMCR8, SMG5, SMG9, SMIM29, SMS, SMTN, SMURF1, SMURF2, SMYD5, SNAPC1, SNCA, SNRNP27, SNTB1, SNX13, SNX24, SNX8, SNX9, SOCS3, SP100, SP110, SP140L, SPAG1, SPDL1, SPECC1, SPIRE1, SPOCK1, SPRED2, SPRN, SPRY2, SPRY4, SPTA1, SPTBN1, SRGAP1, SRP54, SRPK1, SRPK2, SSX2IP, ST3GAL1, ST3GAL5, ST6GAL1, ST8SIA1, STAC, STAM, STAMBP, STAMBPL1, STARD3NL, STARD8, STC1, STC2, STEAP1, STEAP2, STK10, STK16, STK17A, STK17B, STK24, STK32C, STK38, STK40, STMN1, STPG1, STRADB, STX11, STX1A, STX4, STXBP1, STXBP5, SUCO, SUGCT, SURF1, SVIL, SYBU, SYMPK, SYNRG, SYT1, SYT11, TAB2, TACC2, TACR1, TADA2A, TAF13, TAF1A, TAF8, TANC2, TARBP2, TARS1, TASOR2, TATDN1, TATDN3, TBC1D2, TBC1D23, TBC1D31, TBL1X, TBPL1, TCEA1, TCEA2, TCEAL1, TCEAL8, TCF20, TCF3, TCOF1, TDP2, TDRKH, TDRP, TEAD1, TEAD2, TECPR1, TENM1, TET3, TEX10, TFAP2C, TFAP4, TFG, TFPI, TGFA, TGFB2, TGFBR1, TGFBR2, TGIF1, TGOLN2, THBD, THOC5, THSD4, TIAM1, TIAM2, TICAM1, TIGD1, TIGD2, TIMP3, TIPARP, TJAP1, TJP1, TK1, TLCD2, TLCD3A, TLE4, TLK1, TLK2, TLR4, TMBIM1, TMC7, TMED7, TMEM158, TMEM186, TMEM209, TMEM242, TMEM255A, TMEM268, TMEM41B, TMEM43, TMEM51, TMEM65, TMEM79, TMEM9, TMPO, TMSB4X, TNC, TNFAIP6, TNFRSF10B, TNFRSF11B, TNFRSF12A, TNFSF4, TNIP1, TNPO2, TNPO3, TNRC18, TOM1L1, TOP1, TOR1AIP2, TOR4A, TOX2, TOX4, TP53BP2, TP53I3, TPBG, TPD52, TPD52L1, TPD52L2, TPMT, TPX2, TRABD2A, TRAF2, TRAIP, TRAK1, TRAM2, TREML4, TRIAP1, TRIB1, TRIB2, TRIB3, TRIM16, TRIM25, TRIM58, TRIML2, TRIO, TRIOBP, TRIP13, TRIQK, TRMT10B, TRMT6, TRMT61A, TROAP, TRUB1, TSC22D1, TSC22D3, TSEN15, TSLP, TSPAN33, TSPAN5, TSPAN7, TSR2, TSSC4, TSSK6, TTC17, TTK, TUBA1A, TUBA1B, TUBB4A, TUBE1, TUFT1, TWNK, TXNL4B, TYW2, UAP1, UBALD2, UBAP1, UBAP2, UBASH3B, UBE2C, UBE2H, UBE2J2, UBE2S, UBE2T, UBE2V2, UBN1, UBP1, UBR4, UGCG, UIMC1, ULBP1, ULK1, UNC13D, UNC5B, UPP1, URB1, USP10, USP24, USP25, USP31, USP32, USP36, USP53, USP6NL, UST, UTP25, UTP6, UTRN, VARS1, VASP, VAT1L, VCAN, VDR, VEGFA, VEPH1, VGLL3, VIM, VIRMA, VOPP1, VPS37A, VPS54, VSIG10, VSIR, VTI1B, WAC, WARS1, WASF1, WASL, WBP2, WDR24, WDR26, WDR36, WDR43, WDR45B, WDR53, WIPF2, WIPI1, WNT10A, WNT9A, WRNIP1, WSB2, WTAP, XAGE2, XBP1, XG, XPO5, XPOT, XTBD1, XYLT1, YAF2, YARS1, YIPF2, YIPF4, YIPF5, YKT6, YME1L1, YOD1, YPEL5, YWHAH, YWHAQ, YWHAZ, ZBTB10, ZBTB2, ZBTB35, ZBTB38, ZBTB41, ZC3H12D, ZC3H7A, ZCCHC17, ZCCHC3, ZCCHC7, ZCCHC8, ZCWPW1, ZDHHC11B, ZDHHC18, ZDHHC7, ZEB1, ZFAND2A, ZFAND3, ZFP14, ZFP36L2, ZMIZ2, ZMYND8, ZNF121, ZNF136, ZNF146, ZNF148, ZNF217, ZNF254, ZNF263, ZNF274, ZNF28, ZNF317, ZNF385A, ZNF385D, ZNF419, ZNF44, ZNF473, ZNF512, ZNF544, ZNF558, ZNF562, ZNF585A, ZNF587, ZNF598, ZNF622, ZNF674, ZNF697, ZNF699, ZNF740, ZNF76, ZNF773, ZNF8, ZNF800, ZNF804A, ZNF805, ZNF875, ZNRD2, ZNRF1, ZRANB1, ZSWIM4, ZXDB
Column: elife-103321-supp2.xlsx-Sheet1-Unnamed_4

Genes (1819): AAK1, AARS1, AATF, ABCA1, ABCA4, ABCA8, ABCB4, ABCC9, ABCG1, ABCG2, ABHD10, ABI1, ABI3BP, ABL1, ABL2, ACAT2, ACBD3, ACBD7, ACOT13, ACOT7, ACP1, ACTG1, ACTL6A, ACTN1, ACVR1, ADAM17, ADAM19, ADAMTS12, ADAP2, ADCY7, ADCY8, ADCY9, ADD2, ADGRE5, ADM2, ADNP, ADO, ADORA2B, ADRA1B, AEN, AFAP1L1, AGAP1, AGFG1, AGTPBP1, AHR, AIDA, AIRIM, AJUBA, AKAP12, AKAP6, AKIRIN2, AKR1B10, ALDH1A1, ALDH1L2, ALDH2, ALPK1, ALYREF, AMIGO2, AMMECR1L, AMOTL2, ANGPTL4, ANK2, ANKFN1, ANKIB1, ANKRD1, ANKRD11, ANKRD28, ANKRD29, ANKRD52, ANP32B, ANP32E, ANTXR2, ANXA1, AP1AR, AP2B1, APCDD1L, APOL3, APOL6, AR, ARF1, ARF4, ARFGEF3, ARHGAP12, ARHGAP21, ARHGAP26, ARHGAP35, ARHGEF18, ARHGEF2, ARHGEF28, ARL13B, ARL4A, ARL4C, ARL6IP1, ARMC9, ARMCX1, ARMCX6, ARNT2, ARPC5L, ARRDC2, ARSJ, ASAP1, ASAP2, ASB1, ASB13, ASF1A, ASNS, ASPHD1, ASPHD2, ASPM, ASPNAT, ASXL1, ASXL2, ATF1, ATF3, ATF4, ATF7IP, ATG101, ATG12, ATG3, ATG5, ATIC, ATL2, ATOSB, ATP11C, ATP13A2, ATP13A3, ATP8B1, ATP8B2, ATXN1, ATXN1L, ATXN2, ATXN2L, ATXN3, ATXN7L3, AURKA, AVL9, AXL, AZIN1, B3GALNT2, B4GALT7, BACH1, BAG2, BAIAP2, BAIAP2L1, BAMBI, BASP1, BATF3, BBC3, BCAR3, BCAT1, BCL2L1, BCL2L13, BCL7B, BDNF, BET1L, BEX5, BFSP1, BIRC3, BIRC5, BLTP3A, BMAL1, BMAL2, BMI1, BMP4, BNC1, BNIP1, BOD1, BPNT1, BRAP, BRD2, BRINP3, BROX, BRPF3, BRSK1, BTBD3, BTF3L4, BUB3, BUD31, C17orf58, C1orf21, C2CD2, C2CD2L, C5AR1, C6orf120, C6orf62, C8orf34, CA5B, CAB39, CABYR, CACNG4, CACNG8, CALCOCO2, CALCRL, CALM2, CALU, CAMK1D, CAMK2D, CAMK2N1, CAMLG, CAMSAP1, CAMSAP2, CAP2, CAPG, CAPN15, CARS1, CBLB, CBX5, CCDC112, CCDC137, CCDC149, CCDC174, CCDC50, CCDC71L, CCDC85C, CCDC9, CCL26, CCN1, CCN2, CCN3, CCNA2, CCNB1, CCNB1IP1, CCNB2, CCND1, CCND3, CCNG1, CCNK, CCNYL1, CD33, CD44, CD55, CD9, CDC123, CDC14A, CDC20, CDC25B, CDC25C, CDC34, CDC42EP1, CDC42EP3, CDC42EP4, CDC42SE2, CDCA8, CDCP1, CDH1, CDIP1, CDK15, CDK17, CDK19, CDKN1B, CDKN3, CDR2, CDV3, CDYL, CEBPB, CEBPD, CEBPG, CELF1, CELSR1, CENPA, CENPE, CENPF, CENPL, CENPN, CENPO, CENPW, CEP120, CEP170, CEP20, CEP55, CEP70, CES1, CFAP251, CFAP263, CFLAR, CHAC1, CHAC2, CHEK2, CHIC2, CHMP1B, CHMP5, CHRDL1, CHST11, CHST3, CIP2A, CIT, CITED2, CKAP5, CKS2, CLDN1, CLDN12, CLDN3, CLDND2, CLIC1, CLIC2, CLIC4, CLINT1, CLIP1, CLTCL1, CLU, CMC2, CMKLR2, CMTM3, CNBD1, CNBD2, CNBP, CNEP1R1, CNIH4, CNN2, CNNM4, CNOT2, CNOT7, CNOT8, CNR1, CNST, CNTROB, COA6, COL15A1, COL4A4, COL6A3, COL8A1, COLEC12, COPS3, CORO2B, COX19, COX7A2L, CPA3, CPEB4, CPED1, CPLANE2, CPNE8, CRCP, CREB3, CREB5, CRIM1, CRKL, CSF2RA, CSGALNACT1, CSGALNACT2, CSNK1G3, CSNK2A1, CSNK2A2, CSRNP2, CSTA, CTAG2, CTBP2, CTH, CTNNA1, CTNNAL1, CTNNBL1, CTXN1, CUL3, CUTC, CXADR, CXCL2, CXCL3, CYP2R1, CYRIB, CYSTM1, CYTH3, DAAM2, DAB2, DAGLB, DAP, DAP3, DAPK1, DBF4, DCAF13, DCAF7, DCLK2, DCP2, DCPH1, DCTN5, DCUN1D3, DCUN1D5, DDA1, DDAH1, DDAH2, DDIT3, DDIT4, DDR2, DDX21, DDX31, DDX51, DDX59, DEK, DENND10, DEPDC1, DEPTOR, DERL1, DGKA, DHDDS, DHRS2, DHRS3, DHTKD1, DHX33, DIAPH1, DIAPH3, DIP2B, DKC1, DLC1, DLG1, DLG4, DLGAP5, DLK2, DMBT1, DMD, DMGDH, DNAH5, DNAH6, DNAJB12, DNAJB14, DNAJB2, DNAJB6, DNAJC1, DNAJC12, DNAJC2, DNM1, DNMBP, DNMT3B, DOCK10, DOCK3, DOHH, DOK1, DPH3, DPM2, DPP9, DPY19L4, DPY30, DR1, DRC1, DTX3L, DUS4L, DUSP10, DUSP4, DUSP5, DUSP6, DYDC2, DYNC1H1, DYRK1A, DYRK3, E2F6, E2F7, EAF1, EBNA1BP2, ECE1, ECI2, ECT2, EEF1A2, EEIG2, EFEMP1, EGF, EGFR, EGR2, EHD1, EHD4, EHF, EIF1, EIF2S2, EIF3E, EIF3H, EIF4EBP1, ELAC1, ELFN2, ELK3, ELK4, ELOA, ELOVL5, ELP2, EMG1, EML6, EMP1, ENC1, ENTPD6, ENTR1, EPB41L2, EPB41L5, EPG5, EPGN, EPHA2, EPHB2, EPN2, EPOR, EPRS1, ERCC2, ERFE, ERN1, ERRFI1, ESYT1, ETF1, ETS1, ETV1, ETV4, ETV5, EXOC2, EXOSC2, EXPH5, EXT1, EZR, F2R, F2RL2, FABP6, FAHD1, FAM107B, FAM133A, FAM13B, FAM167A, FAM177A1, FAM20C, FAM222B, FAM234B, FAM241A, FAM24B, FAM53C, FAM91A1, FANCD2, FAR2, FARSB, FAT4, FBRS, FBRSL1, FBXO16, FBXO34, FBXO41, FBXO42, FBXO43, FBXO45, FBXO48, FCAR, FCMR, FEM1C, FEZ1, FEZ2, FGD4, FGF1, FGF13, FGF2, FGFR1, FHL2, FJX1, FLNB, FLOT1, FLOT2, FLRT1, FMN2, FMNL2, FNBP1, FOSB, FOSL1, FOXC2, FOXD1, FOXF1, FOXF2, FOXL1, FOXM1, FOXN2, FOXQ1, FRMD3, FRMD5, FSBP, FSD1, FSIP2, FTSJ1, FUBP3, FXR1, FYN, FZD2, GAB2, GADD45A, GADD45B, GALNT1, GALNT15, GALNT2, GAP43, GAR1, GARS1, GAS2L3, GATA2, GATA3, GATA6, GBX2, GCAT, GCC1, GDA, GDF11, GDF15, GDF6, GDI2, GEM, GFOD1, GFPT1, GFPT2, GGCX, GID4, GJB3, GJC1, GLIS2, GLP2R, GLRX, GNA13, GNAO1, GNPDA1, GOLGA3, GOLGA5, GOLT1B, GOSR2, GOT1, GPANK1, GPATCH11, GPATCH8, GPBP1L1, GPC4, GPN1, GPR107, GPRC5A, GPRC5B, GPSM1, GPSM2, GPT2, GRAMD1B, GRB10, GRPEL2, GRTP1, GSAP, GSDMC, GSK3B, GSS, GTF2E1, GTF2F2, GTF2H1, GTF2IRD1, GTPBP10, GTPBP2, GTPBP4, GYG2, H1-0, H1-10, H1-2, H2AC11, H2AC13, H2AC25, H2AC6, H2AZ1, H2BC11, H2BC12, H2BC15, H2BC21, H2BC4, H2BC5, H2BC6, H2BC8, H3C10, H3C8, H4C14, H4C8, HACE1, HACL1, HAPSTR1, HBEGF, HDAC2, HDAC9, HDGF, HEG1, HEPH, HERPUD1, HES7, HIP1R, HJURP, HK2, HKDC1, HLF, HMGA1, HMGA2, HMGB2, HMGB3, HMGN1, HMGN4, HMGN5, HMMR, HNF4G, HOPX, HOXB9, HOXC11, HPCAL1, HPS5, HS1BP3, HS6ST3, HSF2BP, HSPA13, HSPA4, HSPA5, HSPA9, HTATIP2, HYCC1, HYLS1, IARS1, IBTK, IDH1, IER3, IER5, IFI16, IFNGR1, IFRD1, IFT20, IFT27, IGF2BP1, IGF2BP2, IGF2BP3, IGF2R, IGFBP1, IGFBP2, IGFN1, IL13RA2, IL15RA, IL18, IL1RAP, IL20RB, IL33R, IL6, IL7R, ILRUN, ING5, INHBA, INHBE, INKA2, INMT, INO80D, INPP4B, INSC, IP6K3, IQGAP3, IRAK2, IRF1, IRF2BP2, IRS1, IRS2, ITCH, ITGA4, ITGA6, ITGB1BP1, ITGB3, ITPR1, ITPRIP, ITPRIPL2, ITSN2, JADE1, JAG1, JAK3, JDP2, JMJD1C, JMJD6, JMY, JPH1, JPT1, JUN, JUP, KANSL1L, KCMF1, KCNG1, KCNJ11, KCNJ2, KCNK2, KCNK6, KCNQ3, KCTD15, KCTD2, KCTD20, KCTD5, KCTD9, KDM6B, KIAA0319, KIF14, KIF18A, KIF20A, KIF20B, KIF21A, KIF21B, KIF26B, KIF2C, KIF3C, KIF4A, KIF5B, KIFC3, KIRREL3, KIT, KLF15, KLF2, KLF3, KLF4, KLF5, KLF6, KLF7, KLF9, KLHDC3, KLHDC7B, KLHL5, KMT2D, KMT5A, KNSTRN, KPNA4, KPNB1, KRCC1, KRT15, KRT34, KRT80, KRTAP2-3, KSR1, KYNU, LARP1B, LARP4B, LATS1, LAYN, LCLAT1, LCP1, LDAF1, LEMD2, LGALS3BP, LHFPL2, LIFR, LILRB4, LIMA1, LIMK1, LIN54, LIPH, LITAF, LMO4, LMO7, LONP1, LONRF3, LOX, LPAR1, LPAR3, LRATD2, LRIF1, LRIG1, LRP2, LRRC1, LRRC37B, LSG1, LSM10, LSM4, LSM8, LTF, LTO1, LURAP1L, LYAR, LYPD3, LYRM1, LYST, MAD2L1, MAF1, MAFF, MAFK, MAGEB6, MAGEC2, MAGEH1, MAGOHB, MAK16, MAML3, MAP1LC3B, MAP2, MAP2K2, MAP2K3, MAP3K10, MAP3K5, MAP3K7CL, MAP4K3, MAP7D1, MAPK10, MAPKAPK2, MAPRE1, MAPRE3, MARCHF1, MARCHF4, MARCHF8, MARCKS, MARK3, MARS1, MASP1, MAT2A, MAX, MB21D2, MBD6, MCL1, MCTP1, MCUR1, MDC1, MDM4, ME2, MEAK7, MECP2, MED10, MED20, MED29, MED30, MED8, MERTK, MET, METTL16, METTL27, METTL2A, MEX3C, MFF, MGAM, MGAT1, MGLL, MGME1, MIA2, MICALL1, MID1IP1, MIDEAS, MIEF1, MKNK2, MKX, MMP19, MNT, MOCOS, MORC2, MOSMO, MOSPD1, MPLKIP, MPST, MRPL33, MRPS10, MRPS18B, MRPS35, MRTO4, MSANTD7, MSC, MT1E, MT2A, MTCL2, MTF1, MTFR2, MTHFD1L, MTHFD2, MTMR14, MTMR2, MTRFR, MTSS2, MTUS1, MXD1, MYADM, MYBL1, MYC, MYH14, MYO10, MYO1C, MYO5B, MYO6, MYO7B, NABP1, NACC1, NANS, NAP1L1, NAT9, NAV2, NAV3, NBPF1, NBPF3, NBPF9, NCAM1, NCBP2, NCEH1, NCF2, NCKAP5, NCKAP5L, NCOA3, NCOR1, NCR3LG1, NDC80, NDE1, NDEL1, NECAB2, NECAP2, NECTIN2, NECTIN3, NEDD4, NEDD4L, NEDD9, NEIL3, NEK10, NEK2, NEK6, NEK7, NELFE, NEMP1, NET1, NEURL1, NEURL1B, NF1, NF2, NFATC3, NFE2L1, NFE2L2, NFE2L3, NFIL3, NFKB2, NFKBIB, NFX1, NGEF, NGF, NHS, NHSL1, NIBAN1, NIBAN2, NIP7, NIPA2, NIPAL3, NKD2, NLRC5, NLRP1, NLRP10, NLRP2, NMD3, NMT2, NOCT, NOL8, NOP53, NOTCH2, NOTCH3, NPAS2, NPC1, NPY2R, NR1D1, NRG1, NRIP1, NRP1, NRSN2, NRXN1, NSMCE2, NSUN3, NSUN5, NT5C2, NT5C3A, NT5DC3, NT5E, NTAQ1, NTN4, NUAK1, NUCB2, NUDCD1, NUDCD2, NUDT1, NUDT4, NUDT7, NUF2, NUP43, NUP50, NUPR1, NXN, OARD1, ODC1, ODF2, OGA, OGFOD1, OGFRL1, OLR1, OPTN, OR2W3, OR51B4, OR51B5, ORMDL3, OSBP, OSBPL10, OSGIN1, OSGIN2, OTUD1, OTUD7B, OXNAD1, OXR1, OXSR1, P2RX7, P3H2, PABPC1, PACC1, PACSIN2, PADI1, PAFAH2, PAG1, PAK1IP1, PAK2, PALD1, PALM2AKAP2, PALMD, PANK3, PAPPA2, PAPSS2, PARD3, PARD3B, PARD6B, PARPBP, PAWR, PBK, PCBD1, PCBP3, PCDH15, PCID2, PCK2, PCLO, PCMT1, PCNP, PCNX4, PDE1A, PDE1C, PDE2A, PDE4B, PDE4D, PDIK1L, PDP1, PDP2, PDRG1, PDZD2, PEA15, PEAR1, PELI1, PEX39, PEX5L, PFDN2, PFKP, PGM3, PGPEP1, PGR, PHACTR4, PHC2, PHF19, PHF20L1, PHLDA1, PHLDB2, PICK1, PIK3CA, PIKFYVE, PIM1, PIMREG, PINK1, PIP4K2A, PIP4P2, PISD, PITX1, PKP4, PLAAT3, PLAC8, PLAT, PLAU, PLCB4, PLCXD2, PLD6, PLEKHA2, PLEKHA6, PLEKHB2, PLEKHM1, PLK1, PLK2, PLRG1, PLVAP, PMAIP1, PMM2, PMPCA, PMS2, PNO1, PNRC1, PNRC2, POC1A, PODXL2, POLDIP3, POLE3, POLR1A, POLR1B, POLR1F, POLR1G, POLR2D, POLR3D, POLR3E, PPARD, PPAT, PPFIBP1, PPIF, PPM1B, PPM1G, PPM1H, PPM1M, PPP1R10, PPP1R12C, PPP1R15A, PPP1R15B, PPP1R18, PPP1R35, PPP1R7, PPP2R2A, PPP2R5A, PPP2R5B, PPP3R1, PPP4R3A, PPP6R1, PPY, PRDM1, PRDM8, PRELID3A, PREX1, PRKAA2, PRKAB1, PRKAG1, PRKCA, PRKCE, PRKG2, PRKX, PRNP, PROSER1, PROSER2, PROSER3, PRPSAP2, PRR11, PRR13, PRR5L, PRSS12, PSAT1, PSD3, PSME2, PSPH, PSRC1, PSTPIP2, PTBP3, PTCHD1, PTER, PTGER3, PTK6, PTP4A2, PTPDC1, PTPN1, PTPN12, PTPN13, PTPRF, PTPRH, PTPRQ, PTRH2, PTTG1, PTTG1IP, PTX3, PUM2, PUM3, PVR, PXDC1, PXDN, PYCR1, PYGB, PYROXD1, QKI, QSOX1, QSOX2, R3HDM1, R3HDM2, RAB10, RAB11FIP1, RAB11FIP2, RAB18, RAB23, RAB29, RAB32, RAB33A, RAB3B, RAB3D, RAB3GAP2, RACGAP1, RAD21, RAD23A, RAD23B, RAI14, RALGAPA2, RALGPS2, RANGAP1, RAP1B, RAP1GAP2, RAP2C, RAPGEF1, RASSF1, RB1CC1, RBCK1, RBM24, RBM28, RBMS2, RC3H2, RCAN1, RCAN2, RCC1, RCC2, RCN1, REEP4, RELB, RERE, RETREG2, RFFL, RFTN1, RGMB, RGS20, RGS3, RGS7, RHEBL1, RIDA, RIMS3, RIN3, RIOX2, RIPK2, RLIG1, RMC1, RMI2, RND3, RNF144B, RNF157, RNF169, RNF19A, RNF19B, RNF24, RNF41, RNF44, RNF7, RNMT, ROCK2, RORA, RORB, RPE, RPF2, RPIA, RPL22L1, RPL30, RPP30, RPS6KA2, RRAGC, RRAS2, RRBP1, RRN3, RRP12, RSL1D1, RSL24D1, RSU1, RTL8A, RTN4, RUNDC3B, RUNX1, RXFP1, RYBP, RYR2, S1PR1, S1PR3, SAA1, SACK1G, SAMD12, SAMD4A, SAP30BP, SAPCD2, SARS1, SBDS, SCAF8, SCLT1, SCN9A, SCRN1, SDAD1, SDC1, SDCBP, SDE2, SEC14L1, SEC31A, SEC63, SECISBP2, SEMA3A, SEMA3B, SEMA3D, SEMA3E, SEMA7A, SENP2, SENP5, SEPHS1, SEPHS2, SEPTIN11, SEPTIN6, SERINC1, SERPINB1, SERPINB2, SERPINB6, SERPINE2, SERTAD2, SERTAD4, SESN2, SETD3, SFT2D2, SFT2D3, SGK1, SGO1, SGO2, SGPL1, SGPP1, SGTA, SGTB, SH2B3, SH2D4A, SH2D5, SH3BGRL2, SH3BP4, SH3KBP1, SH3PXD2B, SH3RF1, SH3RF2, SHB, SHMT2, SIAH1, SIAH2, SINHCAF, SKA1, SLAMF7, SLC12A7, SLC12A8, SLC14A1, SLC16A14, SLC1A4, SLC1A5, SLC20A1, SLC22A15, SLC25A32, SLC25A33, SLC26A2, SLC2A12, SLC2A3, SLC30A1, SLC31A1, SLC35F3, SLC35F6, SLC38A1, SLC38A2, SLC39A14, SLC3A2, SLC41A1, SLC46A1, SLC6A15, SLC6A9, SLC7A1, SLC7A5, SLC7A6OS, SLC9A7, SLCO2B1, SLFN11, SLFN5, SLIT2, SLMAP, SMAD3, SMAD7, SMAGP, SMARCAL1, SMC4, SMC6, SMCR8, SMG5, SMG9, SMIM29, SMS, SMTN, SMURF1, SMURF2, SMYD5, SNAPC1, SNCA, SNRNP27, SNTB1, SNX13, SNX24, SNX8, SNX9, SOCS3, SP100, SP110, SP140L, SPAG1, SPDL1, SPECC1, SPIRE1, SPOCK1, SPRED2, SPRN, SPRY2, SPRY4, SPTA1, SPTBN1, SRGAP1, SRP54, SRPK1, SRPK2, SSX2IP, ST3GAL1, ST3GAL5, ST6GAL1, ST8SIA1, STAC, STAM, STAMBP, STAMBPL1, STARD3NL, STARD8, STC1, STC2, STEAP1, STEAP2, STK10, STK16, STK17A, STK17B, STK24, STK32C, STK38, STK40, STMN1, STPG1, STRADB, STX11, STX1A, STX4, STXBP1, STXBP5, SUCO, SUGCT, SURF1, SVIL, SYBU, SYMPK, SYNRG, SYT1, SYT11, TAB2, TACC2, TACR1, TADA2A, TAF13, TAF1A, TAF8, TANC2, TARBP2, TARS1, TASOR2, TATDN1, TATDN3, TBC1D2, TBC1D23, TBC1D31, TBL1X, TBPL1, TCEA1, TCEA2, TCEAL1, TCEAL8, TCF20, TCF3, TCOF1, TDP2, TDRKH, TDRP, TEAD1, TEAD2, TECPR1, TENM1, TET3, TEX10, TFAP2C, TFAP4, TFG, TFPI, TGFA, TGFB2, TGFBR1, TGFBR2, TGIF1, TGOLN2, THBD, THOC5, THSD4, TIAM1, TIAM2, TICAM1, TIGD1, TIGD2, TIMP3, TIPARP, TJAP1, TJP1, TK1, TLCD2, TLCD3A, TLE4, TLK1, TLK2, TLR4, TMBIM1, TMC7, TMED7, TMEM158, TMEM186, TMEM209, TMEM242, TMEM255A, TMEM268, TMEM41B, TMEM43, TMEM51, TMEM65, TMEM79, TMEM9, TMPO, TMSB4X, TNC, TNFAIP6, TNFRSF10B, TNFRSF11B, TNFRSF12A, TNFSF4, TNIP1, TNPO2, TNPO3, TNRC18, TOM1L1, TOP1, TOR1AIP2, TOR4A, TOX2, TOX4, TP53BP2, TP53I3, TPBG, TPD52, TPD52L1, TPD52L2, TPMT, TPX2, TRABD2A, TRAF2, TRAIP, TRAK1, TRAM2, TREML4, TRIAP1, TRIB1, TRIB2, TRIB3, TRIM16, TRIM25, TRIM58, TRIML2, TRIO, TRIOBP, TRIP13, TRIQK, TRMT10B, TRMT6, TRMT61A, TROAP, TRUB1, TSC22D1, TSC22D3, TSEN15, TSLP, TSPAN33, TSPAN5, TSPAN7, TSR2, TSSC4, TSSK6, TTC17, TTK, TUBA1A, TUBA1B, TUBB4A, TUBE1, TUFT1, TWNK, TXNL4B, TYW2, UAP1, UBALD2, UBAP1, UBAP2, UBASH3B, UBE2C, UBE2H, UBE2J2, UBE2S, UBE2T, UBE2V2, UBN1, UBP1, UBR4, UGCG, UIMC1, ULBP1, ULK1, UNC13D, UNC5B, UPP1, URB1, USP10, USP24, USP25, USP31, USP32, USP36, USP53, USP6NL, UST, UTP25, UTP6, UTRN, VARS1, VASP, VAT1L, VCAN, VDR, VEGFA, VEPH1, VGLL3, VIM, VIRMA, VOPP1, VPS37A, VPS54, VSIG10, VSIR, VTI1B, WAC, WARS1, WASF1, WASL, WBP2, WDR24, WDR26, WDR36, WDR43, WDR45B, WDR53, WIPF2, WIPI1, WNT10A, WNT9A, WRNIP1, WSB2, WTAP, XAGE2, XBP1, XG, XPO5, XPOT, XTBD1, XYLT1, YAF2, YARS1, YIPF2, YIPF4, YIPF5, YKT6, YME1L1, YOD1, YPEL5, YWHAH, YWHAQ, YWHAZ, ZBTB10, ZBTB2, ZBTB35, ZBTB38, ZBTB41, ZC3H12D, ZC3H7A, ZCCHC17, ZCCHC3, ZCCHC7, ZCCHC8, ZCWPW1, ZDHHC11B, ZDHHC18, ZDHHC7, ZEB1, ZFAND2A, ZFAND3, ZFP14, ZFP36L2, ZMIZ2, ZMYND8, ZNF121, ZNF136, ZNF146, ZNF148, ZNF217, ZNF254, ZNF263, ZNF274, ZNF28, ZNF317, ZNF385A, ZNF385D, ZNF419, ZNF44, ZNF473, ZNF512, ZNF544, ZNF558, ZNF562, ZNF585A, ZNF587, ZNF598, ZNF622, ZNF674, ZNF697, ZNF699, ZNF740, ZNF76, ZNF773, ZNF8, ZNF800, ZNF804A, ZNF805, ZNF875, ZNRD2, ZNRF1, ZRANB1, ZSWIM4, ZXDB
Column: elife-103321-supp2.xlsx-Sheet1-Unnamed_5

Paper: PMC12352869 (part 3 of 4)
